Paper: PMC4866047
Source: Rummagene, which extracts columns of genes from supplementary tables. Genes are given as human symbols even where the study used another organism, and not in the table's order.

Column: ncomms11479-s2.xlsx-suppTable2_txt-Supplementary_Dataset_1_-_Details_of_genes_mutations_in_this_study; ncomms11479-s3.xlsx-suppTable3_txt-Supplementary_Dataset_2_-_Percentages_of_samples_with_coding_mutations_and_ONC_and_TSG_scores_for_genes_in_various_cohorts
Caption: Supplementary Data 1Details of genes & mutations in this study
Genes (171): ACVRL1, ADGRA2, AFDN, AFF2, AGMO, AGTR2, AHNAK, AHNAK2, AKAP9, AKT1, AKT2, ALK, APC, ARID1A, ARID1B, ARID2, ARID5B, ASXL1, ASXL2, ATR, BAP1, BCAS3, BIRC6, BRAF, BRCA1, BRCA2, BRIP1, CACNA2D3, CASP8, CBFB, CCND3, CDH1, CDKN1B, CDKN2A, CHD1, CHEK2, CLK3, CLRN2, COL12A1, COL22A1, COL6A3, CTCF, CTNNA1, CTNNA3, DCAF4L2, DNAH11, DNAH2, DNAH5, DTWD2, EGFR, EP300, ERBB2, ERBB3, ERBB4, FAM20C, FANCA, FANCD2, FBXW7, FLT3, FOXO1, FOXO3, FOXP1, FRMD3, GATA3, GH1, GLDC, GPR32, GPS2, HDAC9, HERC2, HRAS, JAK1, KDM3A, KDM6A, KLRG1, KMT2C, KRAS, L1CAM, LAMA2, LAMB3, LARGE1, LDLRAP1, LIFR, LIPI, MAGEA8, MAP2K4, MAP3K1, MAP3K10, MAP3K13, MBL2, MEN1, MTAP, MUC16, MYH9, MYO1A, MYO3A, NCOA3, NCOR1, NCOR2, NDFIP1, NEK1, NF1, NF2, NOTCH1, NPNT, NR2F1, NR3C1, NRAS, NRG3, NT5E, OR6A2, PALLD, PBRM1, PDE4DIP, PIK3CA, PIK3R1, PPP2CB, PPP2R2A, PRKACG, PRKCE, PRKCQ, PRKCZ, PRKG1, PRPS2, PRR16, PTEN, PTPN22, PTPRD, PTPRM, RASGEF1B, RB1, ROS1, RPGR, RUNX1, RYR2, SBNO1, SETD1A, SETD2, SETDB1, SF3B1, SGCD, SHANK2, SIAH1, SIK1, SIK2, SMAD2, SMAD4, SMARCB1, SMARCC1, SMARCC2, SMARCD1, SPACA1, STAB2, STK11, STMN2, SYNE1, TAF1, TAF4B, TBL1XR1, TBX3, TG, THADA, THSD7A, TP53, TTYH1, UBR5, USH2A, USP28, USP9X, UTRN, ZFP36L1
